Paper: PMC10826067
Source: Rummagene, which extracts columns of genes from supplementary tables. Genes are given as human symbols even where the study used another organism, and not in the table's order.

Column: 12864_2024_Article_10044.nxml-Table_1-Gene_abbreviation
Genes (31): CD247, CD3D, CD3E, CD4, CD63, CD8A, CD8B2, CTLA4, CTSG, DACH1, FASLG, FCER1G, FRY, GATA2, GNLY, GZMA, GZMM, HDC, IL2RA, IL5RA, ITGA2B, ITGB3, MCTP2, MKI67, MMP9, NDST2, PAX5, PIP5K1B, PPIA, TARP, YBX1
